Paper: PMC6448826
Source: Rummagene, which extracts columns of genes from supplementary tables. Genes are given as human symbols even where the study used another organism, and not in the table's order.

Column: pgen.1007973.s019.xlsx-S2_Table-Nearby_Genes
Caption: **S2 Table**  Suggestively significant loci for facial attractiveness.(XLSX)  Click here for additional data file
Genes (6): LRP1B, LY86, NXN, PTPRT, RAB11FIP4, SPON1

Column: pgen.1007973.s024.xlsx-S7_Table-Gene
Caption: **S7 Table**  eQTL effects of leading SNPs associated with facial attractiveness.(XLSX)  Click here for additional data file
Genes (14): ANTXRL, ANXA8L1, ANXA9, ARNT, CERS2, CTSK, CTSS, GOLPH3L, HORMAD1, MCL1, MED30, NXN, RAB11FIP4, SETDB1
